Source: Rummagene, which extracts columns of genes from supplementary tables. Genes are given as human symbols even where the study used another organism, and not in the table's order.

Genes (10): MYC, IL6, EGFR, CASP3, AKT1, BCL2, GAPDH, TP53, PTEN, TNF
Column: v1.xml-Table_2-Target_protein; v1.xml-Table_3-Target_protein

Paper: PMC13593138
